Gene lists read by software from the paper's tables and supplementary files (Rummagene). Names were converted to human gene symbols, whatever the organism studied; row order is not kept.

Genes (44): FADS3, CD276, G0S2, PLEK2, RRAS, ITGB1, TINAGL1, IL1B, LAMB3, NT5E, AREG, AXL, SLC20A1, MED15, CARD10, PLAU, ITGA5, FBXO2, CAVIN1, SLC16A3, AGRN, LAMA3, IL1A, MMP14, F3, FHL2, LAMC2, GSDME, BCAR3, CLMP, BCAR1, SAMD4A, LETM2, TNFRSF12A, EXT2, PXN, ADAM8, EMP3, CDH3, DSE, TPBG, OSMR, PLCD3, ACTN1
Column: 41598_2024_75770_MOESM1_ESM.docx-0-Table_S1_The_correlation_between_ITGA3_and_related_genes

Paper: PMC11543847
